Paper: PMC12631170
Gene lists read by software from the paper's tables and supplementary files (Rummagene). Names were converted to human gene symbols, whatever the organism studied; row order is not kept.

Column: CAM4-14-e71399-s001.docx-0-Primer
Genes (5): CDH11 NDUFC2 RPLP0 TIMM21 WNT7B
